Paper: PMC12711998
Source: Rummagene, which extracts columns of genes from supplementary tables. Genes are given as human symbols even where the study used another organism, and not in the table's order.

Column: 41598_2025_27732_MOESM5_ESM.xlsx-Table_S18-Unnamed_1
Genes (50): ASF1B, ASPM, AURKA, AURKB, BIRC5, BUB1, CCNA2, CCNB1, CCNB2, CDC20, CDCA3, CDK1, CENPA, CENPU, DLGAP5, DTL, FEN1, FOXM1, GINS1, HJURP, HMMR, KIF11, KIF14, KIF15, KIF18B, KIF20A, KIF4A, MAD2L1, MCM2, MELK, MYBL2, NCAPH, NDC80, NEIL3, NEK2, NUSAP1, PBK, PCNA, PLK1, PTTG1, RACGAP1, SPC25, STMN1, TIMELESS, TK1, TOP2A, TPX2, TYMS, UBE2C, ZWINT

Column: 41598_2025_27732_MOESM5_ESM.xlsx-Table_S18-Unnamed_2
Genes (13): ARHGAP11A, AURKA, CDC25A, E2F2, KIF14, MELK, NUSAP1, PCNA, PLK1, PLK4, RBL1, SKA1, TOP2A

Column: 41598_2025_27732_MOESM5_ESM.xlsx-Table_S18-Unnamed_3
Genes (33): ASPM, AURKA, BIRC5, BUB1, CCNA2, CCNB1, CCNB2, CDC20, CDC45, CDCA3, CDK1, DLGAP5, FOXM1, HMMR, KIF11, KIF15, KIF20A, KIF4A, MAD2L1, MELK, MYBL2, NCAPH, NEK2, NUSAP1, PCNA, PLK1, SMC4, STMN1, TIMELESS, TOP2A, TPX2, UBE2C, ZWINT

Column: 41598_2025_27732_MOESM5_ESM.xlsx-Table_S18-Unnamed_4
Genes (18): AUNIP, AURKA, CCNA2, CCNB1, CCNB2, CDC20, CDC45, CDK1, CIT, DSCC1, E2F2, KIF14, KIF20A, NUSAP1, PCNA, PLK1, SPDL1, TOP2A

Column: 41598_2025_27732_MOESM5_ESM.xlsx-Table_S18-Unnamed_6
Genes (13): APOBEC3G, BTK, CD79B, EBI3, GIMAP5, HLA-DRA, IKZF1, ITGAL, LILRB4, POU2F2, RAC2, TRAF1, VAV1

Column: 41598_2025_27732_MOESM5_ESM.xlsx-Table_S18-Unnamed_8
Genes (6): BTK, CRTAM, GPR183, IKZF1, RAC2, SELL
